Paper: PMC12563095
Source: Rummagene, which extracts columns of genes from supplementary tables. Genes are given as human symbols even where the study used another organism, and not in the table's order.

Column: ijms-26-10207.nxml-Table_2-Reported_Biological_Target
Genes (6): ABL1 MET LRRK2 EGFR DDR1 BTK
